Paper: PMC13609470
Gene lists read by software from the paper's tables and supplementary files (Rummagene). Names were converted to human gene symbols, whatever the organism studied; row order is not kept.

Column: elife-111419-supp1.docx-0-Gene
Genes (155): ADAMTS1, ARHGAP5, ATAD2, ATF3, ATOX1, ATP5MC1, ATP5MK, ATP6V1F, BBC3, BLVRB, BMP2, BTG1, CALR, CAPG, CCNB2, CD9, CDCA3, CDCA8, CDK1, CENPF, CITED2, CKS2, COPS9, COX7C, COX8A, CTSC, CTSS, CTTNBP2NL, CYB5A, CYCS, DAB2, DMD, DNAH12, DOCK10, EHD1, ELOB, EMP3, ESD, ETFB, EZH2, F13A1, FAM162A, FOSB, FTH1, FTL, GAPDH, GCLC, GCLM, GPR84, GTF2F2, H2AZ1, H3C10, H3C7, HAT1, HELLS, HERC2, HINT1, HMGB2, HMOX1, HSP90B1, HSPA5, IVNS1ABP, JMJD1C, JUNB, KLF4, LGALS12, LGALS3, LIPA, LPL, LRP6, LYVE1, MAF, MANF, MARCKSL1, MCM3, MCM7, MEF2A, MEIS2, MICOS10, MIF, MRC1, MT1M, MT2A, MTSS1, MYO10, NAA38, NASP, NDUFB7, NDUFB9, NEUROD1, NME1, NME2, OAZ1, OST4, OTX2, P2RY12, PCNA, PDLIM4, PF4V1, PFN2, PGAP4, PLCG2, POLA1, PPM1G, PRC1, PRDX1, PRDX6, PSIP1, PSMA7, PSMB5, PSMB6, PSMD7, PTN, RANBP1, REXO2, RORB, RPL36AL, RPL38, RPS26, RSF1, SALL1, SEC61B, SEC61G, SERF2, SHTN1, SIX3, SKIL, SMC1A, SMC2, SNRPD1, SNX2, SNX6, SOX4, SPARC, SQSTM1, SRSF7, STMN1, SYNGR1, TALDO1, TANC2, TBCA, TBCB, TGFBR1, TMSB4X, TOP2A, TOPBP1, TUBB, TXNIP, TXNRD1, TYMS, UQCRB, USP1, VIM, WNK1, ZFHX3
